Paper: PMC6157196
Source: Rummagene, which extracts columns of genes from supplementary tables. Genes are given as human symbols even where the study used another organism, and not in the table's order.

Column: 12920_2018_Article_389.nxml--Disease_ID
Caption: by both the iDRW+DA method and the iDRW method. For example, MAPK3, transforming protein p**2**  Top-5 genes ranked by GDA scores from the DisGeNET database (http://www.disgenet.org/) that are associated with breast-cancer-related diseasesC0678222PIK3CDMAPK3HRASBCAR1C0006142KDRPAK1C3539878AKT1AKT3
Genes (8): AKT3, PIK3CD, MAPK3, BCAR1, PAK1, HRAS, AKT1, KDR
